Paper: PMC7906227
Source: Rummagene, which extracts columns of genes from supplementary tables. Genes are given as human symbols even where the study used another organism, and not in the table's order.

Column: fcell-09-636477.nxml--Gene
Caption: including 39 DE mRNAs, in which FAM153A and ZNF396 have the maximum co-expressed lncRNAs. **Table 4**  The top 10 co-expression of mRNA and lncRNA in mDCsSPON2FCHO2LOC100132352STRNSORBS1FRZBEPHX2FAM153ABTN3A1OLFML2ATRIM77P
Genes (10): BTN3A1, EPHX2, FAM153A, FCHO2, FRZB, OLFML2A, SORBS1, SPON2, STRN, TRIM77

Column: Table_1.DOCX-0-Gene
Caption: s at 95°C, and a combined process of annealing and extension (1 min, 60°C). **Supplementary Table S1**  Click here for additional data file
Genes (11): CD36, F11R, GAPDH, HLA-B, HLA-C, HLA-DQB1, IFNB1, ITGAV, KIR2DS3, MARCO, PTAFR
